Paper: PMC5777728
Gene lists read by software from the paper's tables and supplementary files (Rummagene). Names were converted to human gene symbols, whatever the organism studied; row order is not kept.

Column: oncotarget-08-114736.nxml--
Caption: There were **1**  A Chi-square analysis of overexpression of hormone producing genes and presence of excessive hormone, reproduced from TCGA ACC dataset–CYP21A2CYP11B1CYP11B2HSD3B1HSD3B2HSD3B7CYP17A1CYP11A1CYP19A1HSD17B1HSD17B2HSD17B4
Genes (12): CYP19A1 HSD3B2 CYP11B2 HSD3B7 HSD17B2 HSD3B1 HSD17B4 CYP17A1 HSD17B1 CYP21A2 CYP11B1 CYP11A1
